Paper: PMC5100611
Source: Rummagene, which extracts columns of genes from supplementary tables. Genes are given as human symbols even where the study used another organism, and not in the table's order.

Column: dyw088.nxml--Genes
Caption: illustrative examples of the early use of MR are outlined in Box 1 and **Table 1**  Illustrative examples of different types of MR study. Examples are provided of MR studies of exogenous exposures, cis-MR for drug target validation, and disease biomarker MR analysisNAT2, CYP1A2, GSTA1ADH1BCETPHMGCRIL6RGCKR, G6PC2, GCK, SLC30A8, MTNR1BAPOEFTOLDLRBCMO1
Genes (8): ADH1B, APOE, BCO1, CETP, FTO, HMGCR, IL6R, LDLR
